Paper: PMC11604219
Source: Rummagene, which extracts columns of genes from supplementary tables. Genes are given as human symbols even where the study used another organism, and not in the table's order.

Column: elife-90875.nxml-Table_1-Gene_name
Genes (48): ADCYAP1, AIP, ALDH1A1, ALDH1A2, ALDH1A3, AR, ARNT2, ASCL1, AXIN2, BMP2, BMP4, BMPR1A, BRAF, CDH1, CGA, CREB1, CRH, CRHR1, CRHR2, CTNNB1, CYP11A1, DIO2, DISP1, DLK1, DMRTA2, DRD2, DUOX2, DZIP1, EGR1, EPCAM, ETS1, EYA1, FGF10, FGF2, FGF3, FGF8, FOLR1, FOXA1, FOXC1, FOXJ1, FOXO1, FST, GATA2, GATA3, GHRH, GHRHR, GLI1, GLI2

Column: elife-90875.nxml-Table_1-Gene_name_1
Genes (47): GLI3, GNAS, GNRHR, GPR101, GREB1, GSX1, HES1, HESX1, HEY1, HMGA2, INHBB, ISL1, KRT8, LATS1, LATS2, LHX2, LHX3, LHX4, MEN1, MSX1, NANOG, NEUROD1, NEUROD2, NEUROD4, NEUROG1, NEUROG2, NFKB2, NKX2-1, NKX2-2, NOG, NOTCH1, NOTCH2, NR0B1, NR3C1, NR4A1, NR4A2, NR5A1, NUPR1, OLFM1, OTP, OTX1, OTX2, PAX3, PAX6, PAX7, PCSK1, PITX1

Column: elife-90875.nxml-Table_1-Gene_name_2
Genes (47): PITX2, POLR3A, POMC, POU1F1, POU3F1, POU3F2, POU5F1, PROKR2, PROP1, RAX, RBPJ, S100B, SALL1, SHH, SIX1, SIX2, SIX3, SIX6, SLC15A2, SLC6A3, SMO, SMOC2, SOX11, SOX2, SOX3, SOX9, SRD5A1, SST, SSTR1, SSTR2, TBX19, TBX3, TCF4, TCF7L2, TFAP2A, TGIF1, THRA, THRB, TIPRL, TLE5, TSHR, USP39, WNT4, WNT5A, YAP1, ZBTB20, ZEB2

Column: elife-90875.nxml-Table_2-Stemness_markers
Genes (5): HES1, NOTCH2, SOX2, SOX4, SOX9

Column: elife-90875.nxml-Table_2-Unnamed_3
Genes (5): CDH1, CLDN4, EPCAM, GRHL2, KRT8

Column: elife-90875.nxml-Table_2-Unnamed_6
Genes (5): CDH2, COL1A1, COL2A1, SNAI1, VIM

Column: elife-90875-supp1.docx-6-Gene
Genes (15): ACTB, BMP4, FGF10, FGF8, GAPDH, HESX1, LHX3, NEUROD4, NR4A2, PCSK1, PITX1, POMC, PROP1, TUBB, ZBTB20
